Source: Rummagene, which extracts columns of genes from supplementary tables. Genes are given as human symbols even where the study used another organism, and not in the table's order.

Genes (871): NUP133, MTRF1, PUS1, RAD51, PSMG1, HASPIN, NCAPD2, CDKN1A, UHRF1, NOL12, BAZ1A, IFRD2, P2RX3, BRIP1, ARL8B, ATAD2, MYBL2, PPP2R5D, INTS6L, EXOSC2, SPRYD4, DDX46, GTSE1, RBBP4, KYAT3, PVALB, CCNE2, MDK, OIP5, SHMT2, KPNA2, ATG9B, NUP50, RFWD3, DTX2, RPA2, MED4, GCAT, SRSF10, IGSF8, HSPB8, E2F2, ETAA1, MCM2, EBNA1BP2, ESCO2, PPA1, CCDC51, DNMT1, TPCN2, GATC, GDAP1L1, LRRC20, ERLIN1, TYMS, MYD88, RTKN2, GINS2, STAB1, SNX8, AURKB, STAT1, DONSON, CCHCR1, CCDC28B, PAQR3, XPO4, ME2, TALDO1, SESN2, ORC1, YARS1, GPN1, MKI67, MRPL14, RFTN2, CCNE1, BRIX1, LDHA, SSRP1, CUTA, PPIH, WDR76, ELOF1, KIF2C, CNOT9, MCPH1, XPO5, PYCR3, GTF2F1, THOP1, TCF19, ENO1, RPP30, LRBA, EXOG, ESPL1, RFC1, ZNF276, SAP18, MIPEP, ARHGDIB, CRLS1, CCDC77, MELK, UFSP2, STC2, PARL, UTP4, HUS1, PCCA, GPT2, GADD45GIP1, SPRY3, WHR1, DUSP18, RPA1, TMX1, TRUB1, LGI2, SFXN1, ASF1B, MED22, SLC5A6, TOB2, TRMT10A, POLR2H, STXBP5, TXN2, ELOVL4, THOC1, RBBP5, NFKBID, CDC6, CHD5, WARS1, XRCC1, SH3BGRL2, ACTR3B, EFTUD2, ARL11, CENPQ, HNRNPF, EXOSC7, SAP30, DNMT3B, GAPDH, TENM4, NUBP1, ENTPD5, DYRK3, RTEL1, NUDT19, FMNL3, TIPIN, HSD17B1, HIRIP3, SGO1, ITPK1, BAK1, RBM38, SDF2L1, NAT10, CDC25C, RRP1B, NAA16, L3MBTL2, DUT, RFC2, POP1, MRPS11, NARS1, NDE1, DBF4, TK1, PRPF3, BID, POLR1A, GADD45A, POLD1, FDXR, MDN1, AK2, NSD2, TAF6L, LIN54, MRPL47, SASS6, COQ5, SLC25A29, MRPS22, NOP56, HEATR1, RNASEH2B, TRMT6, TBL3, RARS1, UCHL5, PSMD2, TEX9, IQGAP3, ANGPT2, USP1, EMG1, GPHN, BUD23, MCM7, ADM2, NQO2, TIMM22, DCK, NUP160, ALDOA, SLC25A33, NDUFA5, NEDD1, CRELD2, COX10, GUSB, FKBP4, MRPL1, MKNK1, IL1RN, USP2, MIF, NCAPD3, ZNHIT3, CHCHD4, DAAM2, DEPDC1B, MRPS5, GALM, SORD, E2F6, ABI3BP, CDCA2, BLVRB, BRD9, PCNA, SLC19A1, DDIT3, RFFL, INTS3, PHF5A, MTBP, SNTA1, RACGAP1, PNRC2, NUP43, MARCO, SAC3D1, PBK, PHF20L1, INCENP, PFAS, TOP2A, DHX15, SRSF1, NUP155, AIMP2, RPL7L1, ST8SIA1, PARP1, ACOT2, DDX10, TOMM40, CREG1, AVEN, CEP55, PDSS1, WDR18, AAAS, PPP2R1B, RAD51AP1, GPR155, MCM4, MRPS26, CTH, PPID, GATA4, ABCB6, LRRC49, GTF3C5, DDX20, MTREX, GPSM2, DUS4L, WDR77, SRSF2, H2AC15, SRM, SLC25A44, SLC11A1, MACROD2, PKMYT1, ABCF2, ACAD9, FIGNL1, LNX2, RAD54L, FKBP2, MYBBP1A, ELAC2, CENPM, RHBDD1, NUBP2, AMPD2, OSBPL3, KNTC1, TPX2, CEP83, PHGDH, STOML2, HAT1, SAE1, INTS7, FASTKD4, RPS27A, NCAPH, KIF20B, PDSS2, POLA2, BAX, LSM4, TSPAN15, QTRT2, PITRM1, DPY30, CHD1L, CAMKK1, STEAP1, NPHP4, PHF10, SRXN1, FOXO6, MCM3, RNF168, OXNAD1, NUCKS1, GTF3C2, MRPL37, NOC2L, CENPP, IMP4, RAD18, PIGA, VRK1, HMOX1, PEMT, MATN2, POP7, SOCS4, TFRC, CHEK2, IVD, ALDH5A1, PNO1, SKP2, HNRNPAB, LIG1, WFS1, MRPL40, GSTA1, POP5, SNRPG, PSMD9, RPP25, NIF3L1, LYPLAL1, EPHX1, DCPS, DHX9, SRSF3, DUS3L, NDC80, RAD9A, TROAP, SRD5A1, FEN1, CARS2, PODXL, CDCA3, BLM, MRPL45, DDX11, ORC6, MAD2L1BP, EIF2B1, HELQ, CHAF1B, TONSL, CRCP, CDC20, GPR19, PARP2, HEY1, ANLN, THAP1, HIRA, ATP6V1C1, NSUN2, TPI1, DDI2, DLGAP5, H2AZ1, ABCC4, CDK20, NUCLEOLIN, TOP1MT, RASSF2, NIP7, MSH6, NAGPA, CABLES1, TUBG1, PSMC1, MRTO4, ANGPTL6, PGD, KIF24, PMF1, TSEN2, CCDC43, BLMH, RPS6KA2, PUS7L, SLC25A10, PSAT1, WDR43, ACSL5, ZWINT, MYO7A, CCDC3, PWP2, HMGB2, CAB39L, MRPL28, ZW10, POP4, PPIF, USP39, SETDB2, TBL2, GCLM, CEP57, ETS2, NT5DC2, BDH1, ZRANB3, PRIM2, PLA2G4B, FANCD2, NUP205, SQSTM1, TRIP13, PHLDA2, NUP58, BPNT1, TRNT1, PLK1, LSM5, RFC3, LTV1, CCDC134, PPP1R8, MCM10, UMPS, SLC40A1, COPZ1, NR2C2AP, FZR1, NUP210, TTC9C, RAD1, UGT1A10, TNFRSF10B, DDX27, MTOR, MECR, RPIA, BRCA2, EDNRB, PLK4, LCK, SNU13, PRR15L, EHD4, AURKA, KAT2A, RGS10, RRM2, POLR1E, CLDN11, RANGRF, UBIAD1, FAM3B, NASP, RIPK3, EIF1AD, RANBP3, CDC25A, LRRC59, KIF18A, BCAT1, MCM5, PSMC2, COX6A2, KMT5A, THYN1, CBX5, IFT38, H2AC11, RNGTT, GNB1L, PPIL1, HIF1A, MRPS18B, CENPA, HMGCL, LYPD6, SUV39H1, ORC5, B4GALNT2, TAF5, SRSF7, CYC1, MTHFD2, MIX23, ANKS6, CIART, GTPBP10, AARS1, CHAF1A, HNRNPD, NUP107, H2AC12, EIF2B4, SHCBP1, EIF5A, CDCA5, TIMM9, SPC24, WDR75, MKKS, CAD, HSPH1, PRIM1, PIF1, SLC27A6, DHRS4, UBXN8, VRK2, SLC7A11, CALR3, CCNB1, DBR1, CAMK2N2, SEC22C, ISY1, BIRC5, NCAPH2, SMAD1, NCAPG2, ALYREF, MTF1, SCARB1, TDG, MRPL4, AHSA1, FOXM1, BCDIN3D, MCM6, TOE1, GART, CIAPIN1, UNG, RFX1, CDKN2D, ST6GALNAC4, RECQL4, CHTF18, WDR74, RAB33A, NIPAL2, LGR5, MRPL12, CKAP2L, SPDL1, LMNB2, NAA40, SRRT, DNAH11, ZC3HAV1, DHDDS, FLVCR1, IMMT, PARD6A, NACC1, CD74, SETD6, KLF4, RRP12, H2AX, RHOBTB2, KCNK5, ILF3, TUBA1C, CDCA7, MED8, WDR4, STIP1, TAF7L, NSUN5, CYCS, SGO2, ADCK1, NELFCD, RFX2, RPL30, LSM6, NEK1, ATP6AP2, POGLUT2, FBXO2, INTS9, PDXP, TFDP1, EEF1D, MXD3, YBX1, PPAT, BATF3, IRGM, MLKL, RPA3, PLAC1, CDC7, EZH2, DPH2, KIFC1, VTI1A, EIF2S2, AVPI1, POLD2, CDT1, UBE2T, TBC1D31, INSL6, PPP1R15B, PSMC5, ECSIT, LINGO1, NQO1, FARSB, KIF22, EXOSC8, INTS1, SMC1A, H2AC21, RFC5, REEP6, CDKN3, TUBA4A, CKAP2, RANBP1, RUFY1, CSTF2, CDCA8, NHP2, ABHD2, RRP9, SPON2, PIK3R3, CEP78, DNAJA3, GFM1, SRSF4, ATAD3A, TMEM97, NXT1, PRPF4, HR, CDCA4, LSM3, POLD3, UCHL3, RBM19, ARHGAP20, GEMIN6, CENPI, CRK, MPHOSPH9, PPARG, NFX1, CNPY3, DNMT3L, SHQ1, COL18A1, ADI1, ACOX2, GTF2H4, SFXN5, DHODH, LSM2, TPPP3, RAN, FGD6, GRAMD1B, PRMT5, CSE1L, AARS2, TUBE1, ATL2, PRDX1, KIF23, SLC19A2, SHMT1, IGFBP5, ANP32E, NUDC, CENPL, CDKN2C, TIMELESS, PMM2, BCCIP, XRCC2, LRPPRC, PFKL, MLST8, APOBEC1, XRCC6, NOC4L, SENP2, MAP2K2, MAD2L1, KIF4A, TPRKB, CDK2, SLC31A1, HEATR3, PKM, BTC, NUDT5, TCOF1, LEO1, LONRF3, MYG1, FLVCR2, CDSN, RUVBL2, SUDS3, HAPLN4, KIF15, MRPL18, SLC25A15, CEP152, DDIT4, BUB1B, PGAM1, MRM3, CARS1, IPO5, LZTS3, MRPS34, DNAJB11, PTGS1, SOAT2, MTHFD1, TTF2, CBX1, CENPN, TMEM209, GINS1, VARS1, SFMBT1, CCNF, CDR2L, TSR2, CBR3, SGSM1, TRIB3, KIF11, CDC25B, TRIM47, RAB3B, CENPH, SPC25, H3C3, OGDH, PROCR, NUP85, WDR90, NIBAN1, NDC1, BANF1, YBX3, QRSL1, PPARGC1A, SLC7A3, DOLPP1, CDC5L, PHF19, PPM1G, AHCY, MED18, NMRAL1, ESD, OSGEPL1, TUBB4B, FKBP11, RFC4, H2AC13, CDC45, CEP97, WDHD1, CENPK, DHRS7, LRP8, SGSM3, GRWD1, CLSPN, FRMD4B, H2AC7, DDX25, PFKP, GAS2L3, SEC14L1, WRAP73, DNAJC2, AUTS2, ATM, PMS2, MNS1, FADS3, NNMT, IL12RB1, ACY1, RNPS1, AVIL, HSPD1, H2AC20, SPAG5, DTYMK, PRC1, MRE11, ARTN, ANKRD54, MAD2L2, HVCN1, RCC1, CPM, RANGAP1, ADSL, MUTYH, MRPL51, COQ7, PHF6, NUSAP1, LETM1, GNL3, RIOX2, HSPA9, PUS10, DSCC1, PLA2G12A, LONP1, GRHPR, U2AF1, FOXRED1, PPAN, LYAR
Column: emboj2011257s3.xls-Suppl_Table_3-Unnamed_16
Caption: Supplementary Table S3

Paper: PMC3160667
